Paper: PMC10132731
Gene lists read by software from the paper's tables and supplementary files (Rummagene). Names were converted to human gene symbols, whatever the organism studied; row order is not kept.

Column: Table1.XLSX-S1-Gene
Caption: Click here for additional data file
Genes (88): AGO2, ALKBH1, ALKBH3, ALKBH5, ALYREF, APAF1, CBLL1, CCNB1, CDK1, CYFIP1, DCP2, DCPS, DNMT1, DNMT3A, DNMT3B, DXO, EIF1, EIF3D, EIF4A1, EIF4E, EIF4E2, EIF4E3, EIF4G1, EIF4G3, ELAVL1, FMR1, FTO, GEMIN5, HNRNPA2B1, HNRNPC, IFIT5, IGF2BP1, IGF2BP2, IGF2BP3, IGFBP1, IGFBP2, IGFBP3, IPO8, JUND, LARP1, LRPPRC, LSM1, METTL1, METTL14, METTL16, METTL3, NCBP1, NCBP2, NOP2, NSUN2, NSUN3, NSUN4, NSUN5, NSUN6, NSUN7, NUDT10, NUDT11, NUDT12, NUDT16, NUDT3, NUDT4, PARN, PHAX, RBM15, RBM15B, RBMX, RRP8, SNUPN, TET1, TET2, TET3, TGS1, TRDMT1, TRMT10C, TRMT6, TRMT61A, TRMT61B, VIRMA, WDR4, WTAP, XPO1, YBX1, YTHDC1, YTHDC2, YTHDF1, YTHDF2, YTHDF3, ZC3H13

Column: Table1.XLSX-S2-gene
Caption: Click here for additional data file
Genes (313): ABCB4, ACSBG1, ADAMDEC1, ADGRB1, ADM2, AHNAK2, ALG1L2, AMN, ANKRD30B, ANO9, ANPEP, AP1S3, APOL1, APOL3, APOL4, APOL6, ARC, ARHGDIG, ATP6V1G2, AZGP1, B2M, BAG2, BATF, BCAT1, BCHE, BEX1, BEX5, C1orf116, C4B, CA12, CA8, CABP7, CALHM6, CAMSAP3, CARD11, CCDC188, CCDC68, CCL24, CCL4, CCL4L2, CCL5, CCN5, CCR5, CD109, CD163L1, CD2, CD209, CD247, CD27, CD38, CD3D, CD3E, CD48, CD5, CD52, CD5L, CD7, CD70, CD74, CD8A, CDO1, CGN, CHAC1, CHL1, CLIC2, CLXN, CNTF, CNTN1, CNTN3, COBLL1, COL11A1, COL22A1, COL9A3, COLGALT2, CORO1A, CORO6, CRABP2, CST7, CTF1, CTSW, CXCL10, CXCL11, CXCL13, CXCL9, CXCR3, CXCR6, CYSLTR2, CYTIP, DCSTAMP, DCT, DLL4, DMRT2, DPEP3, DYSF, ECM1, EEF1A2, EFS, EGR3, ENPP2, ERVFRD-1, ERVMER34-1, ETV7, FAM43B, FAP, FASLG, FBXO17, FCGR3A, FFAR3, FGL2, FIBCD1, FUT3, GABRP, GATA4, GBP1, GBP2, GBP3, GBP4, GBP5, GEM, GFRA1, GFRA3, GPC4, GPR27, GRID1, GRIK3, GRIN2A, GXYLT2, GZMA, GZMB, GZMH, GZMK, HAS2, HFE, HLA-B, HLA-DQA1, HLA-DQB1, HLA-DQB2, HLA-DRA, HLA-DRB1, HLA-DRB5, HLA-F, HLF, HPGD, HPSE, HTN1, HTR2B, HTRA3, HYAL1, IDO1, IGFBP2, IGLON5, IKZF3, IL12RB1, IL12RB2, IL18BP, IL2RB, IL2RG, IL32, IRF1, IRF6, IRF8, IRX1, ISG20, ISM1, ITGAL, ITGAX, ITIH6, ITPR2, JPH1, KCNK1, KCNK2, KDF1, KIF17, KIF6, KLK13, LAG3, LAMA1, LCK, LCP1, LGI4, LINGO2, LNP1, LTB, LY96, LYVE1, MAD1L1, MAG, MAL2, MAP1LC3C, MATK, MEGF10, MGLL, MID1, MMP12, MMP9, MPPED2, MPZ, MSC, MTUS1, MUC7, MYEOV, MYO1G, MZB1, NAP1L2, NCKAP5, NECAB2, NKG7, NKX2-4, NLRC5, NPTX1, NQO1, NR6A1, OLIG1, OMG, OR2I1, PADI1, PAEP, PALMD, PCDHB16, PCED1B, PDCD1, PDE3A, PDE4B, PDE6G, PERM1, PGCKA1, PHF24, PI16, PLAAT1, PLAAT4, PLEKHG4B, PLN, PON3, PPM1K, PPP1R3C, PRF1, PSD, PSD2, PSMB9, PSTPIP1, PTGER4, PTP4A3, PTPN7, PTPRC, RAPGEF3, RASAL3, RHCG, RIMS2, RNF125, RNF43, ROBO1, ROPN1, ROPN1B, RORC, S100A3, S100A4, S1PR4, SATB1, SCX, SDC2, SECTM1, SEL1L3, SEMA3C, SHC4, SIGLEC10, SIRPG, SIT1, SLA2, SLAMF6, SLC12A5, SLC16A6, SLC1A1, SLC38A5, SLC38A8, SLCO5A1, SLIT1, SNAP25, SOCS2, SORBS2, SOSTDC1, SPN, SPON2, SQLE, SSUH2, STX1B, SYNPR, TAP1, TBC1D10C, TCN1, TFPI2, THBS2, TMEM119, TMEM171, TMEM215, TMEM255A, TNFRSF19, TNFRSF4, TNFSF13B, TRABD2A, TRPM2, TSGA10IP, TWIST1, VGF, WARS1, WFDC2, XCL2, ZAP70, ZNF391, ZNF415, ZNF454, ZNF560, ZNF667, ZNF835
